Gene lists read by software from the paper's tables and supplementary files (Rummagene). Names were converted to human gene symbols, whatever the organism studied; row order is not kept.

Genes (1261): PRKCA CAPZB PROX1 ALOX15 LCORL MTERF2 PINX1 SLC44A2 RXRA LY75 KDM3B RHCE ZNF346 VCAN CD69 NPC1L1 CBX7 CSNK1G1 PPARD CUL3 GYPA CCDC171 FNIP2 TBC1D4 EFHD1 IP6K3 ALB SIK3 TIMD4 INSR IGF1R ZNF462 SERPINH1 PDGFRB ZNF800 MYO9B NUP160 UGT2B10 JAML NUDT6 AFF4 KPNB1 PFKFB1 PHACTR1 MFHAS1 DLGAP4 CSK LPP PWWP3B PTPN9 IL2RA CDKAL1 IFITM2 AR GLI1 ARHGAP15 TGDS SULF2 SCARB1 TMEM236 KAT5 AKT1 FLACC1 KLF16 INS-IGF2 TBL2 CLC FAR2 FUT1 GALNT2 MSL2 THRB STC2 COL6A1 BANP ABCB11 PRTN3 KLHL18 PLCL2 IFT54 SIRT3 OTUD4 EFEMP2 PLS1 MICAL3 DRC12 CCDC3 SPTBN2 SHARPIN CRELD1 HAPLN4 NFKB1 BCL2L1 ZNF831 CC2D2A ASCC2 LMAN1L MACO1 OR9G1 MSRA DAXX CXCL13 CCNL1 CELSR2 FMN2 LIPC MAPKAP1 GCDH AKT3 ADAMTS14 SLFN14 DOCK3 LEPR CAMTA1 HLA-DRA TMPRSS6 TENT5C TULP4 NYNRIN CYS1 HCN4 AOPEP STARD8 HMGCR CYP26C1 GABBR1 HBM ST3GAL4 VPS13C NT5C2 ASXL2 EXOSC9 MRC1 ABCC2 IFNLR1 APOB MTNR1B TRAIP BPIFC PTPN1 PRG3 FGF5 EXOG RRM1 NFATC1 AK3 LHFPL2 ADGRG6 BAK1 LOXL1 ANGPTL4 SLC4A1 CDKN2A RBFOX1 IL4R FBN1 TRIM58 ZBTB10 LPAR1 MTMR3 SENP2 CNR2 MAST2 SLC1A3 EGFL8 LPL FGFR4 EIF2AK3 CABCOCO1 CYP19A1 GSTA2 VEGFB CDKN2D TUBGCP4 TP53INP2 EHD4 TRIM31 ZFAT GPR35 C1orf185 HKDC1 TBX5 PACSIN2 C9 TUBD1 ASB2 GYPB CAMKV SCN5A HNRNPK RASIP1 SLC34A1 GPR155 NUFIP2 MATN3 ANTXR2 PPM1J PITX1 MFSD2B DOC2A MTX1 MYO9A MBOAT7 ZHX3 SLC2A2 CBFA2T3 TNFRSF11A XPO7 TNFRSF13B GP6 MTF2 TFRC NTAN1 FUBP3 ADM DDX27 LZIC MYRF SYT10 IGFBP4 RCC1L ACAD10 LCP1 PTCH1 TBC1D12 KCNN4 ICAM5 RASGRP4 NPEPPS RAET1L LUC7L ATP2B1 RUNX1 HDAC7 NBPF15 C17orf58 TRAF3 SRL CDH3 GOLPH3L E2F7 ZBTB38 GUSB CALCRL A1CF A4GALT ARHGAP10 PEX12 SCD5 BICC1 IL17RA WFS1 ERBB2 NFE2L2 BAZ2B THBS3 S1PR4 TMC6 TRIP11 GPR61 PLEC MIMS1 TSGA10IP LRP2 SLC47A1 RBBP6 SLC44A4 SPG11 PRKAG2 HORMAD2 APOL3 SKOR1 ACVR2B FBXW8 PRIM1 AHSG DGKD ZNF652 EYA4 BLTP1 SPHK2 P2RY2 SLCO1B3 TOM1L2 RMC1 AQP10 IGF2R SEC16B MUC1 IL33R EPS15L1 TSPO CHRDL1 CCDC157 HLX ID4 DEFB136 BUD13 NLRP12 TULP1 IL11 SLC17A1 MEI1 RERE TSPOAP1 MANBAL CUBN SYNJ2 DSTYK ZNF316 BMAL1 FKBP8 IL7R ATP2B4 CD276 UGT1A4 AGER NINJ2 AP3B1 TTK USP37 RFT1 RGL3 HAL D2HGDH APOC1 LPA SLC25A37 STAG1 MANBA SLC7A5 ATAD5 MEF2C HMCES HMGA2 SLC2A9 TAL1 PIGL TAOK1 C1orf105 KANK2 STX4 GAL3ST2 IQGAP1 COL2A1 ADAMTS9 FAIM2 BDNF TM4SF4 DUSP1 DAB2 SLC31A2 THPO EHF E2F8 KAZALD1 CACNB2 UBE2O CPZ FRG1 STEAP2 CDCA2 SFMBT1 CLDN14 APBB1IP ADAM15 ART4 FUBP1 ABCC4 BCL2A1 ACHE WNT7B STARD3 ERAL1 BLTP3A ANKRD9 TUBB1 E2F4 E4F1 SLC16A10 CYP26A1 RPS6KA1 PNPLA3 CEBPD NLRP3 EHBP1L1 PPIF FES KAT2B PRKCE ARRB2 UHRF1 PAK2 ADH4 ARHGEF3 ITPR3 WNT1 HNF1B RALB BAIAP2L1 IL5RA CD247 MYB PRR5 ACTG1 CARMIL2 ADK FEN1 NKX2-3 RAB11FIP3 CDK6 QSOX2 PHTF2 RIC1 PKD2L1 SMURF1 ARHGAP19 SULT2A1 GAS6 GCSAML PRRC2A TSBP1 GC SPSB1 AXIN2 CDC123 LHX3 ATP13A1 CCR1 LTBR TSPAN9 SLC25A16 MTRFR ST7L TSPAN10 ATP11A ARID1A ACKR1 XKR6 RSPO3 GSTCD CIMAP1B TMEM150B BCL6 MST1R WNT10A SLC39A8 INSC SMAD3 TFDP2 IL21 THADA RORA B4GALT1 NISCH NOSTRIN NQO1 ETV5 TSPAN32 COPS3 TMEM72 TASOR TM6SF2 CASR SMIM29 ATAT1 GPAA1 AKR1C2 ADAMTS19 EHD3 UGT2B7 TBC1D2B SUGP1 NDFIP1 HABP4 SLC14A2 VWA8 HELB ADRB2 FHL3 RDH5 SNX13 IL13 PPP6R3 CD200 PAPPA2 CXCR2 RHOF ASGR1 SLC9B1 AK1 EFEMP1 CHSY1 PIK3R1 OCIAD1 CNIH4 SND1 ADCY9 CDA COL9A3 HNF4G RHPN2 HNF4A ADAMTS7 PLTP UBXN2B CSF2RB ALDH16A1 ARRDC2 MARK3 HLA-C WWC2 ERLIN1 EPB41L5 PTPRC TMCC2 TNRC6B KCNQ1 PRSS56 MAU2 PKN3 TMT1A SLC35D1 GPAM PRTFDC1 TF ATAD2B CYP2A6 CELF1 FUT2 FTO MPO RERG PIP5K1B SLC30A10 CYP27A1 SHOX PCGF5 MET BOK BCKDHB EXOC2 CHP1 AFF1 CSRP3 PDCD5 AKAP10 MLXIP MEOX2 ADAP2 CDCA7 ZC2HC1A GCKR TET2 HPR SYNDIG1 MYH6 EIF4EBP1 SPEG SLC16A9 FBXO7 ABRAXAS1 SOX6 ABCG8 KCNQ5 AGBL2 DLG4 ATP5MC1 TRIP6 CCR3 MYO1G H2BC6 MFN2 TTLL9 TPPP DOCK8 PTBP1 CDKN1B SCMH1 DHX38 CYP7A1 ARHGAP42 FCGRT CREB5 MYO1B SUPT3H TCEA3 CETP PAPPA CTDP1 SPTA1 GLS2 NOTCH4 GPIHBP1 ADCY3 SETD4 TFAP2B DMD WNK1 TLCD2 NOTCH2 MEMO1 PKD1 VIL1 PEPD ESR1 MARCHF8 PPM1B ZYX HBB SBF2 HSPA2 RFX8 INPP5D MTARC1 VMP1 GRK5 MFAP2 PRR5L ZC3H4 ABCA6 H2AX PXK NSF SNRPC SLC22A2 P3R3URF-PIK3R3 CLCN6 CHD8 NETO1 LEKR1 NFE2 PITPNC1 CRHR1 IRS2 WIPI1 TNPO1 RBM6 H2BC7 FN3K UBXN2A HFE PPP4C AP1B1 EPS8 ITGA1 RBM5 PAGE4 SMOX CDK2AP1 NMT1 ANTXR1 LMO2 STAT6 KCTD13 CADM1 DENND4A PTPRG GABPB2 ADAMTS10 DGKK SAT2 GP1BB ATXN2 CMIP POGLUT3 MAP1A TRAF7 SEC23A HLF H2BC4 PEAR1 RGL1 KALRN COL11A1 F5 GFI1B RAP1GAP2 KDELR2 MXD1 SLC26A9 TENT5A PLEKHA1 TFEB CYP3A7-CYP3A51P BMP6 PDE11A TYK2 G6PD ADORA2B ZBTB40 EXOC3L4 SYN3 VPS13A FREM2 FADS1 GNL2 SSTR5 UMAD1 SLC30A8 ATP2A1 APOH PRKAR1B SPTBN1 BAZ2A ZNF789 RBM47 FADS2 ENPP3 TFR2 CD33 STK38 ZNF12 RSPO1 PPP1R1B NFIC CCHCR1 COBLL1 PMP22 HIVEP3 DYM CENPP KREMEN1 CHD7 RGS14 PTTG1IP CIAO3 ZNF638 TBX2 CD163 VSTM4 ZFP36L2 RNPEPL1 PRSS33 STXBP6 C5orf47 SLC22A3 GHR KCTD17 COX4I2 CD36 ARL15 ARHGEF40 SWAP70 SLC9D1 FANCA GPRC5A CTU2 ADGRL2 SLIT3 FOXO3 BCL2 CCDC91 MSR1 CHRM2 SLC39A4 HDGFL2 DACH1 HK1 COL4A4 IKZF3 TRIM5 RTL9 SORCS2 CD109 ZC3HC1 ANO5 ZBTB7A BTG2 EIF2S2 KNTC1 LTBP2 TNFSF12-TNFSF13 GATA4 CDH23 L3MBTL3 PDE4D HLA-B ITGAL UBE2L3 KCNJ12 TMEM131 DCST2 TGFB2 HCAR2 B4GALNT3 PTPN22 TTC28 HTD2 GCK TNFRSF11B SYCP2L ZBTB4 ABCA1 FGD1 F11 HOXD11 PLCE1 RPS6KB1 TACC3 MAMSTR SNX8 GCNT2 SENP7 PIM1 DOCK10 DMTN ONECUT2 APOE ETV6 SLCO1B1 PDIA5 CCND2 MIPOL1 SPEM2 DPYD CCDC18 CHMP1A DPP8 ZFHX3 SMIM1 ADAMTS17 LYZ SHBG TBX6 HLA-DRB1 GSTT2B ACTN4 ZPR1 TNFAIP8 ULK4 MCUB BCL2L11 COLEC11 INO80 ASH1L KDM4B CABLES1 PABPC4 NECTIN2 LTBP1 ATR ACOXL GPLD1 PLCB1 HLA-DQA1 PCGF3 MAN2A2 LTN1 DOK7 ABCC1 PJA1 CSF1 CEP120 ZC3H7B ZNF827 EGLN2 EIF4A3 NUDT3 MTHFR GID4 ANKH VAV1 MECOM MADD HMG20A BPIFB4 PSMB5 LARP4B EIF3J AKAP13 ARHGAP45 DNM3 PTPN11 PLAG1 FLG TRABD GHRH SETD9 PLAUR SCAMP5 KIF1B SH3GL1 FAM117B WDR72 KLHL29 TMEM120B ZBTB16 LSP1 CARMIL1 ZDHHC18 TOP1 ZNF292 SHROOM3 MEIS1 EPB41 FERRY3 NCOR2 POU2AF1 FBN2 SPTB ABCG2 PRKAG3 TOMM7 TBX15 BAG3 RORC FNBP1L R3HDM4 SH2B3 KBTBD2 IFRD2 ZNF184 AAK1 BAHCC1 TDRD12 TLR1 AFMID PANX1 WIPI2 HLA-DQB1 BBS7 CDH1 TMEM258 SLC6A13 DLC1 GOT1 ANKRD55 CPS1 JMJD1C ZFPM2 TRIM38 MPPED2 TMEM171 RIPK3 ABCB6 HHIP HPN CFAP184 ZFPM1 PGS1 KDM6B SLC17A3 ZSWIM4 SYF2 CALR CUX2 MRPS22 CIMAP1A MYH11 RBL2 ANGPTL8 MYLK2 IKZF1 ST20-MTHFS CSF3 NRG4 ACKR2 WDR87 CMKLR1 ITGAD CHD6 SLC29A1 MACF1 SMOC1 PIEZO1 NOC3L APOA1 FERMT3 JAG1 MYO7A MUC3A ADAMTSL3 ZC3H11B JAZF1 EXOC3L2 OPRL1 G6PC2 HYOU1 HBS1L LY9 TESK2 FLT3 PDILT RUNX2 USP30 RASA2 R3HDM2 PDE3B ELMO3 DIP2B SH3YL1 RPA2 KCNMA1 RASGRF1 SNX17 TP53 PITPNM2 SLCO1C1 ZNF282 FOXO1 CLEC4M MAST3 MYPN ATP1B2 IGF1 ARL4C LDLR PCCB BMP4 CCNL2 PIP4K2B SLC12A4 AFF2 GPR173 HOXD10 VPS9D1 CEBPE ZCWPW1 ARMCX2 UBXN11 RAB10 UNC119B OVOL1 ANK1 ANKRD17 SUFU TLR10 NBPF9 KCNK6 ZNF697 TRPS1 GNGT1 TSEN15 HNF1A POC5 FAM47E FOXN2 INHBC CHURC1-FNTB IQGAP2 DCAF1 RPS6KA3 E2F2 ATG14 H2AZ2 IRF2BP1 BRF1 GHSR NDOR1 MEIOSIN MTMR11 RREB1 BRICD5 APOC3 GATC KIZ BRD3 ABHD12 MOSPD2 SETD2 DMAC2 MYLIP TMLHE IHH IRF5 H2AC17 C3 GIMAP7 TKTL1 PCSK5 ADCY5 KCNJ5 GATAD2A RASSF3 RHAG TERT CCDC141 NFKBIL1 ITPR1 C11orf65 CAPZA2 LRRC75B SIRAL2 ACP2 IRF4 PATJ ZMAT4 TPM4 RGS6 ETS1 UBXN6 IGF2BP3 PSD4 CSF3R NR1H4 FNDC3B IL18RAP EOMES PCSK9 DEFA5 GLIS3 KANSL1 TSLP TPM1 USP4 BCL11A MLXIPL AXIN1 RIN3 NPAS3 LITAF JOSD1 FKBP4 WNT6 HSD17B13 RSRC1 CPNE4 CBFB FAM234A FNDC3A WDR44 TNFSF13B GAS7 PRSS16 MGAT5 CERS2 LAMA2 SMURF2 SBNO1 UGT2B15 GRTP1 APOBR DLK1 GPT TMEM135 SLC22A4 GMPR M6PR IRF8 DMWD PKN2 ITGA4 USP3 MAP2K5 BACH2 ARK2N RNF220 ABHD15 SEPTIN9 IGF2BP2 HGFAC CCND3 ABO ZNF710 GLI2 CKAP5 SLC22A12 MIDEAS CPTP HEMGN FGF21 SLC25A11 SMG6 KDM2A YBX3 ADAR CD300LF CLEC16A TTC39B CCNE1 BRWD3 AKR1C4 GOT2 SLC15A2 CD79B PSTPIP1 ARPC2 CD300LG FAM53B RBMS1 CAV2 RNF128 FILIP1 RAD54L2 GDF5 GIPR RPS6KB2 THOP1 SOS2 SLC7A1 DLG5 TPM2 POP7 FGFRL1 MTDH MAP3K4 MSI2 FAF1 PACC1 DGKQ GK UBAC2 HBA1 RAPSN RAD51B LIPG DIS3L2 FER1L5 NRBF2 H3C1 KIAA1755 DOT1L IL6R DR1 BMPER HEXIM1 NRTN SH2B1 PTPN14 RIOK3 RCL1 FBXL17 LMNB1 PTEN WHR1 REEP3 DOCK7 EGF SLC7A9 PGRMC1 ADGRD1 IFI16 SMAD7 DNMT3A PROM1 C2CD5 DDB2 CDKL5 BCAS3 FBXL20 DHCR7 TCF7L2 ACAN WLS SENP1 CX3CR1 UBE2Q2 ALMS1 IL2RG GET1 LRRC4C GSDMB HLA-A TMEM176A SLC67A1 PPARG ILRUN BPTF C11orf21 HSPE1-MOB4
Column: 41588_2024_1930_MOESM4_ESM.xls-SupplementaryData1_SingleVarian-Gene_me

Genes (1282): ADGRG6 AQP10 TOM1L2 FGF21 LDLR SH3GL1 RHCE HLA-C LHX3 SULT2A1 WDR44 ASB2 SYT10 H2BC4 PLS1 PRG3 ANGPTL8 EHF SLC25A16 CIMAP1B FCGRT CIMAP1A BACH2 SLC30A8 CPZ IRF2BP1 CTDP1 SMG6 NQO1 AXIN1 CC2D2A PIK3R1 TMPRSS6 RBM47 TRABD UBAC2 RMC1 DENND4A TF CKAP5 MEF2C GPR173 DOCK7 CDH23 ATG14 PPARD MAP3K4 BBS7 CHP1 HMGCR TNFSF13B SHARPIN ADORA2B STXBP6 GC APOL3 HKDC1 WNK1 BTG2 SLC17A1 ATAT1 PDE4D PLTP GYPB WNT10A PROX1 GPT DYM ADAMTS7 ABCA1 JOSD1 P2RY2 SNX17 ATP2A1 FTO RGS14 MCUB HDGFL2 EYA4 MTDH TSBP1 MPPED2 SMOX AKAP13 HK1 KLHL18 CDH1 ATP2B4 KAT5 COBLL1 KCNJ5 ARRB2 SLC31A2 AKR1C4 PCCB DHX38 PITPNM2 SIRAL2 TPM4 EIF3J TBC1D12 TMEM120B D2HGDH AXIN2 GID4 BDNF DGKQ FKBP8 MAP1A ADAMTS14 DIP2B BLTP1 ANKRD9 GPIHBP1 PPM1B DNAJC27 LOXL1 SNX8 PRSS16 SUPT3H INS-IGF2 CSK UNC119B FUT1 SLC39A4 ZNF831 FBN1 NDOR1 NMT1 ARL15 ANGPTL4 TRPS1 ZBTB16 CSRP3 NFKB1 MAU2 TCF7L2 ACAN CREB5 SLC22A2 FHL3 RGS6 FLT3 PTPN11 C3 SWAP70 USP3 SMAD7 CD276 TIMD4 PPP4C SMIM1 LTBP2 MTERF2 APOE CTU2 NAPB PACSIN2 LTBP1 BRF1 ABCC2 STARD3 PAK2 DAB2 CDC123 SPTBN2 TSPAN32 FAIM2 MSR1 DAXX GALNT2 BAZ2A CX3CR1 AHSG DMD IKZF3 CALCRL ONECUT2 H2AC17 ADRB2 DOC2A TPPP SLC26A9 PTPRC SIK3 DRC12 SERPINA1 RBMS1 CDKN2A BOK EIF2S2 BCL2L11 SLC2A9 ZFAT ADCY9 EXOC2 RBM6 RPS6KB1 VIL1 THPO SCD5 CPS1 HPR CENPP HNF1A PRR5L CETP GIMAP7 TMCC2 CLEC16A PPIF ATP11A GATAD2A MLXIP CDKN2D RXRA COPS3 FNBP1L ABHD12 RSPO3 PAPPA2 SNX13 SETD2 INO80 SLC44A4 SRL SOX6 MEI1 SIGLEC5 AKT3 ANKH ZC3HC1 PRKAG2 BPTF KDM6B TMC6 LHFPL2 FBXL20 FEN1 SLCO1C1 EFHD1 WDR87 SFMBT1 NETO1 MFN2 PRTFDC1 FAR2 LEKR1 SEPTIN9 KCNJ12 RSRC1 GDF5 SLIT3 TULP4 LYZ LIPG ABCA6 NTAN1 DLC1 CIAO3 CDH3 MYLK2 KCNN4 FANCA SLC4A1 ZNF282 CAMKV KAT2B KDM2A GCSAML APBB1IP ACVR2B INSC GATA4 SLC7A9 BCKDHB IL2RA CSNK1G1 TRAF3 CUBN FKBP4 BCL6 PLCB1 MTHFR ALMS1 LEPR SEC23A TRIM5 GNA11 HCN4 COL2A1 DEFB136 PLEKHA1 ARHGAP42 ID4 IQGAP2 GSTA2 RCC1L SLC39A8 HNF4G CHD7 PPM1J SLC15A2 ANTXR2 TM4SF4 UBE2O IFITM2 GCNT2 NBPF9 IFNLR1 FLG SLC25A11 RFT1 ZBTB10 LTN1 MEMO1 OR9G1 ADAMTS10 ANKRD55 IFRD2 CYP2A6 MAPKAP1 HFE CERS2 IL5RA YBX3 RPS6KA3 C17orf58 EFEMP1 SEC16B ARPC2 VPS13C ADAMTS19 HLA-DRA SYN3 HLA-DRB1 JAML TKTL1 KCNMA1 DUSP1 ZNF184 KCNQ5 ZBTB40 ITPR3 ZFPM2 RAD51B CHD6 DGKK DOK7 ITGAL A1CF TET2 AK1 CD109 ACKR1 AP1B1 SHOX M6PR FOXO1 C5orf47 SLC9B1 EPB41 BAG3 MICAL3 ALDH16A1 CEBPD NUP160 OVOL1 FNDC3A HBB RBFOX1 TMEM150B WWC2 HBS1L LRP2 BMP4 BPIFC RFX8 PSMB5 PPP6R3 ZNF292 SPHK2 RNPEPL1 WNT7B TMLHE TUBD1 TOMM7 CEBPE RAB10 IGF1R RBM5 DNMT3A ADAMTS17 SENP2 TSEN15 PHTF2 DHCR7 CFAP184 EHD4 GPRC5A BMP6 P3R3URF-PIK3R3 ATP2B1 MYH6 FAF1 AFF2 ZYX GCKR E4F1 CDKL5 L3MBTL3 COX4I2 GSTCD LPAR1 ZFPM1 IRF5 ADAMTSL3 GATC APOBR TM6SF2 GET1 TBC1D2B KCTD13 MANBA RASA2 PRRC2A PTBP1 HORMAD2 GLI1 UMAD1 DMWD PTPN14 SLC12A4 FBXW8 EXOC3L4 CHD8 ZC2HC1A PLAUR CD200 TSGA10IP H3C1 DOCK10 IL6R ICAM5 MUC3A RGL3 PTPRG MET TOP1 SLC30A10 LARP4B FERRY3 FREM2 TSPO ANAPC1 ABRAXAS1 NBPF15 NECTIN2 IGF1 TMEM135 CAMTA1 ZHX3 GHSR ABCB11 TULP1 THRB CD36 CHMP1A KANSL1 PDCD5 NDFIP1 DNM3 PRTN3 RASGRP4 TLCD2 CABLES1 IRF8 INPP5D NPAS3 SLC47A1 SLC14A2 KIF1B IHH GHRH MSRA PRKCA RREB1 PDE11A BCL2L1 TMEM131 TSPAN9 SH2B1 PTCH1 SPEM2 MANBAL PTPN22 DNAJA4 NOTCH4 TSLP CHRNA5 BAK1 MYO1G SORCS2 TACC3 CLEC4M ITGA1 SERPINH1 CELF1 CD33 ASXL2 MFHAS1 CADM1 DMTN ZNF800 AK3 CELSR2 CPNE4 GMPR TBX5 ZNF638 THBS3 ANKRD17 IL33R HPN FERMT3 GSDMB A4GALT EFNA5 SPTB SLC44A2 RIPK3 IL21 RASIP1 MIPOL1 CHURC1-FNTB ADAP2 MTARC1 GNGT1 MTX1 ZC3H11B UGT2B15 CDA SLC22A3 ATP1B2 GPR61 RNF128 PCGF3 PGRMC1 TESK2 CYP19A1 SMAD3 TNRC6B FGFRL1 COL9A3 HTD2 SH3YL1 TAOK1 MFSD2B QSOX2 ZNF827 TPM1 DEFA5 DPP8 ANK1 TTC28 MEIS1 LCORL RSPO1 SHBG MPO RUNX1 NYNRIN MAST3 EIF2AK3 ZPR1 LRRC4C PTPN1 KCTD17 PATJ HMGA2 IKZF1 PRKAR1B GABPB2 GSTT2B TSPAN10 FER1L5 SUFU BCL11A IL7R EFNA1 WNT1 CCDC171 ZNF12 SHROOM3 F5 SCARB1 TDRD12 ALOX15 RASSF3 ZCWPW1 IGF2BP2 STC2 CPTP IRF4 KNTC1 COL6A1 GLS2 PJA1 TP53 PNPLA3 SLC22A4 SIRT3 CARMIL2 ZNF462 BCL2A1 PANX1 ARHGEF40 CLCN6 PDGFRB ABCG2 NUDT6 COL11A1 GCDH NAA30 TYK2 SLC29A1 VSTM4 C11orf21 AKAP10 EHD3 PKN3 IRS2 TAL1 MIDEAS CRHR1 GPAM FBXO7 FUT2 TMEM258 FOXN2 CSF3R BICC1 LPL MYO7A APOC3 HIVEP3 FMN2 PRKCE PLCL2 VPS9D1 UGT2B7 RERE NKX2-3 PEAR1 PRIM1 GOT1 ULK4 AKT1 TFRC HLA-DQA1 PMP22 WFS1 MTRFR POP7 GNAQ CMKLR1 HMCES NLRP12 KIAA1755 C2CD5 DACH1 DLG4 HMG20A BUD13 PITPNC1 CCND3 USP4 E2F7 NFE2 R3HDM2 MTMR3 FAM53B REEP3 GPR155 CARMIL1 UBE2L3 SH2B3 ACTN4 MIMS1 ADGRD1 CDK6 MSL2 E2F4 KBTBD2 LUC7L PTPN9 ARHGEF3 ACOXL AGBL2 SLC6A13 CACNA1C RAET1L DCST2 ZNF697 SND1 CCNL2 KDM3B DNAH11 FNIP2 AGER CDKAL1 ARL4C TNFRSF13B TRIM38 PSD4 RAP1GAP2 DMAC2 INSR NR1H4 GP6 RPS6KA1 ART4 DIS3L2 CXCR2 PDE3B NSF LITAF SLC1A3 MAN2A2 FLACC1 SUGP1 FES ARMCX2 ZMAT4 RNF220 CYP7A1 LCP1 ZC3H7B PIEZO1 PROM1 ATAD5 RAB11FIP3 LSP1 LPA MATN3 DDX27 PIM1 MEOX2 LMNB1 CYP26C1 EOMES POU2AF1 UGT2B10 NRTN SLCO1B3 MECOM TFEB PRSS33 IL13 CBFB TFDP2 SLC35D1 GUSB ACTG1 NPC1L1 B4GALNT3 JAZF1 GABBR1 TNFSF12-TNFSF13 CAPZB TTC39B ZNF789 UBXN2A PACC1 CCNL1 DOT1L MFAP2 ST7L CDCA7 CCDC91 MACF1 EFEMP2 TBC1D4 ARRDC2 TBL2 ZDHHC18 RDH5 ASGR1 MBOAT7 AOPEP MYO9A XKR6 NPEPPS MAP2K5 SYCP2L ITGAD TMT1A PLEC MARCHF8 STAG1 RHPN2 EGLN2 TUBB1 TRIM31 FGF5 CACNB2 CDK2AP1 HDAC7 G6PD LZIC AAK1 BMAL1 GPLD1 SMOC1 NISCH LRRC75B HGFAC TTK RGL1 ELMO3 AKNA MYO1B BRD3 CAV2 CRELD1 GAS7 FAM117B HAPLN4 IGF2BP3 RAD54L2 PABPC4 BAZ2B IL11 BRWD3 MYRF BRICD5 PXK NT5C2 NRBF2 HOXD10 SETD4 SCN5A IGFBP4 APOH COL4A4 ABCC1 ASH1L SETD9 UBXN11 FNDC3B HLA-DQB1 CYP3A7-CYP3A51P IL18RAP CHSY1 FAM47E USP37 TNFRSF11A RPA2 WIPI2 MYLIP RORA EGFL8 ZFHX3 RORC CCDC3 ADAR ZSWIM4 BMPER CD69 SLC22A12 LY9 WLS ST3GAL4 TNFAIP8 LMAN1L CNR2 TASOR STARD8 USP30 ERLIN1 SLC34A1 PCGF5 RRM1 WIPI1 MYB CMIP HSPA2 SENP7 TBX2 ZBTB38 TENT5C HHIP PPP1R1B ITGA4 LIPC TRIM58 CAPZA2 RERG SYNDIG1 C11orf65 FGD1 BANP RUNX2 CBX7 CLDN14 TGDS FUBP3 TLR10 LAMA2 FGFR4 PGS1 FADS2 RIN3 DNAJB13 GIPR ZNF316 MTF2 PDILT FN3K HELB ANO5 KIZ LTBR TPM2 APOA1 XPO7 UHRF1 OTUD4 GNA12 TBX6 ATAD2B ARHGAP15 PAGE4 BCL2 AFF4 PWWP3B ETV5 F11 MEIOSIN UBE2Q2 CACNA1S SPTBN1 ABHD15 ERBB2 UGT1A4 IL2RG SLC16A9 CCND2 ARHGAP19 MADD NCOR2 KPNB1 EHBP1L1 GOT2 LMO2 IQGAP1 NLRP3 VEGFB PAPPA ZNF710 PTEN RHOF TP53INP2 MTNR1B MAMSTR SLFN14 NUDT3 ATXN2 TRIP11 H2BC7 DOCK8 CDCA2 OCIAD1 E2F8 DNAJC13 SBF2 DCAF1 HLX H2AZ2 VAV1 TTLL9 H2AX CCR3 WNT6 HBM E2F2 ABCB6 MTMR11 KCNK6 RCL1 RALB HABP4 NOTCH2 ILRUN TNPO1 LOC128125816 ERAL1 GHR GFI1B GYPA R3HDM4 TRAIP ADH4 G6PC2 KREMEN1 DDB2 SULF2 PPARG APOC1 TUBGCP4 PEPD IFT54 AP3B1 RASGRF1 PIGL CYP26A1 ADAMTS9 VCAN EIF4EBP1 HCAR2 ASCC2 CD79B CD300LF ZNF652 GRK5 POGLUT3 HEMGN ITPR1 SYF2 ARHGAP10 ABO PHACTR1 PRKAG3 PKN2 C9 PLCE1 DR1 MACO1 DOCK3 IL4R SLC7A5 HNF1B TSPOAP1 ALB SOS2 ACHE EIF4A3 NUFIP2 MUC1 C1orf105 PLAG1 DGKD ACP2 BAIAP2L1 TERT NAA25 TLR1 RHAG CCDC18 NFKBIL1 CUL3 DLG5 RIC1 TFAP2B TGFB2 GK TRIP6 ADM NOC3L THADA CCHCR1 LPP MAST2 CSF1 CNIH4 APOB CHRDL1 SMURF1 CASR INHBC PCSK9 MRC1 ADAM15 SNAP47 DPYD FADS1 TMEM176A GP1BB ETS1 STK38 NFIC PIP5K1B GOLPH3L ST20-MTHFS AFMID C1orf185 MYO9B TCEA3 CD163 EXOC3L2 ZBTB7A SLC17A3 HLA-A SLC25A37 ATR MST1R TBX15 KLF16 MYPN PRR5 CNTNAP5 GAS6 CDKN1B RPS6KB2 PEX12 HLA-B ZBTB4 IGF2R KALRN ADGRL2 HEXIM1 HNF4A UBXN2B FAM234A ARHGAP45 ATP13A1 FOXO3 COLEC11 SLC16A10 KDM4B CCR1 VPS13A STAT6 SLC67A1 IFI16 PIP4K2B SPG11 SCAMP5 RTL9 STEAP2 SKOR1 CSF2RB HAL KDELR2 SSTR5 TFR2 PKD2L1 ANTXR1 ZC3H4 EPB41L5 IL17RA EXOSC9 PRSS56 PITX1 TENT5A VWA8 SMIM29 SLC7A1 BAHCC1 SPEG KCNQ1 CALR H2BC6 PCSK5 HLF CCDC157 SLC9D1 CBFA2T3 GLIS3 SENP1 CD247 EPS15L1 SLCO1B1 DSTYK TMEM236 PINX1 MSI2 RAPSN MOSPD2 OPRL1 IP6K3 RIOK3 CLC NINJ2 SBNO1 MLXIPL ABCC4 FUBP1 GCK SMURF2 SAT2 BLTP3A ARID1A KAZALD1 MXD1 PTTG1IP CCNE1 ZNF346 TRAF7 HOXD11 ETV6 SLC2A2 ZFP36L2 SYNJ2 GLI2 GAL3ST2 TMEM171 FRG1 EXOG MYH11 ATP5MC1 AR NRG4 ENPP3 CD300LG UBXN6 ADCY5 AKR1C2 ACAD10 CXCL13 GRTP1 JAG1 KANK2 CSF3 NOSTRIN EPS8 ESR1 CUX2 THOP1 AFF1 MARK3 HBA1 KLHL29 ACKR2 PFKFB1 B4GALT1 STX4 S1PR4 SCMH1 MGAT5 PSTPIP1 PKD1 MRPS22 LY75 WDR72 ADCY3 HNRNPK FILIP1 HSD17B13 ABCG8 DLK1 FBN2 BCAS3 PDIA5 FBXL17 NFATC1 CYP27A1 CEP120 CHRM2 CCDC141 POC5 CABCOCO1 HYOU1 GNL2 BPIFB4 TMEM72 ARK2N SNRPC CYS1 NFE2L2 JMJD1C SPTA1 TNFRSF11B VMP1 DLGAP4 GPAA1 SPSB1 EGF RBBP6 RBL2 HSPE1-MOB4 GPR35
Column: 41588_2024_1930_MOESM4_ESM.xls-SupplementaryData1_SingleVarian-Gene_ID

Paper: PMC11549045
